Source: Rummagene, which extracts columns of genes from supplementary tables. Genes are given as human symbols even where the study used another organism, and not in the table's order.

Genes (350): SPSB2, ADRB2, KCNH3, SLC15A2, NCF1, KREMEN1, TP53INP1, MSH2, IL1RN, IL31RA, PPIL2, TDRD9, ABCC6, KIFAP3, SLC6A12, DTX3L, SDS, SOS1, ACKR3, NID1, RPL9, SULT1B1, RALGDS, RAB20, MASTL, CHKB, CSGALNACT2, ITGA4, CAMK2D, UBE2L6, PRDX2, SNX9, COG6, LHFPL2, GM2A, FUT7, JADE2, ABCA1, PDK4, ITGA1, MARCKS, ETS1, ADAMTS5, BBC3, TRPM4, CNTF, NUP43, KHK, ALOX15B, BMAL1, UNC5B, CCDC59, SMAD7, GSTM2, APAF1, MED11, P2RY2, PMAIP1, ERLIN1, XYLT1, ATF3, FADS2, NR1D1, ELF1, NR4A3, HFE, TPST1, FLI1, LIPN, DCLRE1A, ABCG1, MSR1, SNRNP70, FPR2, ALDH1A1, CC2D2A, HIF1A, HMGCR, PRKAR2B, SRF, DUSP10, CPM, SLC7A1, NUS1, FMNL2, INTS5, IFT38, SRGAP1, MRPL38, SLC38A1, ANPEP, TFDP2, DSE, P2RY1, RELB, ABCA7, CD163, PRDM1, CD79B, TPM4, EPHB2, ATP1B1, SOCS1, ARHGAP33, ID1, PLXNA1, LIPA, PARP14, ENGASE, FCGR1A, TRIB3, NAPEPLD, CXCL10, KCNE1, MMGT1, TNFRSF12A, FAAH, CPD, ICOSLG, CCR2, SERINC2, DDX21, ERAP1, CD300LB, CLCF1, CXCL1, CTSL, ODC1, PRKX, SIGLEC11, RAB8B, CYLD, PRIM1, TNNI2, BLNK, DBT, BORA, CDK6, PLD4, CHKA, RNPC3, STMN1, LGMN, CLTCL1, IL3RA, THOC1, TAP1, GABARAPL1, GART, CALCRL, CAMKK1, FRAT1, FZD1, STARD4, EIF2AK2, SLC46A1, DDIT4, LMNB1, CHRNE, BRD8, PPP1R15A, S1PR3, CSAD, LGALS3BP, BTG1, NIT2, RPS15, ITGA7, B4GALT1, MRPL54, IFI16, UBE2Q2, TAF1A, NUP107, MUC1, ITPR3, LDHD, PICK1, PTPN7, PRC1, ARV1, SLC16A7, HES1, CENPT, EEA1, SLC25A37, MYO7A, ARHGEF17, FKBP5, MRPL46, H1-0, HOMER2, NFKBIB, PDE1B, TNFRSF21, CYBRD1, HSPA8, CARD9, PNP, EPRS1, CYP27A1, GNLY, CTU2, ABCC5, ORC5, TYW5, RGCC, H1-2, AVEN, MAP3K8, NTNG2, KMO, SLC2A6, MYB, GHRL, SLC40A1, SDC2, ADHFE1, HGF, MCM2, CEBPB, CCL2, E2F2, VEGFB, SCOC, KAT2A, SCNN1D, ARSD, GMPR, KRT23, PELI1, DHRS9, PI4K2A, ZNF467, SMAD1, ING4, PSME2, IRS2, SOX4, PLCG1, IARS1, CYP4V2, NDUFV2, NRAS, BCL6, PALS1, AIM2, FADS1, RASAL2, PSMD12, C3AR1, RBKS, USP13, SLC30A1, ACTA2, ISYNA1, ICAM1, PFKFB3, MRPL39, SLC37A2, EDEM3, CLDN15, FOXO3, TXNIP, DUSP6, PTRH2, LTBP3, DUSP16, RABGEF1, GPCPD1, IRF4, SLC39A4, BBS4, SLC2A1, NAT1, SMC2, BMAL2, MMP25, AMY2B, SELL, CKAP4, COG8, SPRED1, TRMT1, DAB2, TUBA1C, POLR2L, NXT1, LYPD3, SLC22A16, SLC25A20, H2BC5, MBOAT1, PRKAR1A, CCNH, RNASEL, ANAPC4, FCGR3B, CCRL2, NEDD4L, TBC1D16, LPAR2, FANCD2, SLC9A7, CYP4F3, NCR3LG1, GNAI3, ICAM4, IL13RA1, IL23A, TSPYL2, CUL7, PUS7, GLB1L, C2, ZFP36, NEIL1, PRNP, CD14, CAPN5, EREG, MINPP1, STOM, PEX6, RCL1, ERCC8, APOL1, FXN, SPPL2B, REC8, STX1A, ANXA1, AGPAT4, TAF1C, TNFSF10, C1QA, BTN3A2, STAT1, ARAP3, FARP2, ANKRD9, CYSLTR1, DDIT3, ADAT2, NR3C2, P2RX5, SKIL, CFD, CXCR4, ADRA2B
Column: izaa281_suppl_supplementary_data_11.xlsx-LF12_CD14_DL-geneID
Caption: Click here for additional data file

Genes (7): FLT3, CXCR2, IL1A, ADORA3, IL1R1, PRKCE, CD40
Column: izaa281.nxml--Hub_Protein_Name
Caption: gene expression modules which are active with respect to the phenotype of disease behavior (**Table 2**)  List of Relevant Hubs in Monocyte Gene-expression Modules Associated With Disease Behavior to Potentially Repurpose for Use as CD Drug-targetsADORA3CXCR2FLT3PRKCEIL1AIL1R1CD40

Genes (820): CTU2, CPM, CCL20, VSIG10, MT-CO1, HOMER2, SPPL2B, EVA1B, SLC38A1, PLCL1, ZNF408, LDLRAD3, ID1, NDRG2, ABCC5, LSP1, LUC7L3, TRIM58, CCR2, RCL1, STMN1, PDK4, FANCD2, SEL1L3, DUSP6, NUFIP1, UQCC6, PLD4, MT-ND1, PRNP, C2, RGS14, NUS1, RBM39, CEP43, UNC5B, ZNF789, PUS7, CD163, POLR2L, GBP1, PRKX, ALCAM, ZNF628, SPSB2, GMFB, NPEPL1, CC2D2A, PER1, ZNF490, CARD19, GABARAPL1, MBOAT1, GOLGA8A, LIPN, ZSCAN18, TRAF3IP2, SPSB3, BTG3, GEMIN6, PTPRN2, ABCC6, MSR1, ALOX15B, ZNF296, SMC2, ITM2C, MRPL38, FOXO3, MAK, F2RL1, SIGLEC11, CCRL2, HYPK, MTRFR, BMAL2, TCAF2, ATF3, GORAB, CXCL10, MLC1, ZCCHC2, BBC3, DIPK2A, ZFP69, PLXNA3, CCDC154, IFITM3, H1-0, BTG1, ZCCHC24, CREBZF, SLC39A4, PARP14, CMTR2, TXNIP, IL1RN, FARP2, MYO15B, SKIL, VEGFB, GPR65, HDAC10, MAPK8IP3, PARP15, ZNF200, RCN3, BLNK, ODC1, C1QA, CYBRD1, FAAH, ADGRD1, TAF1A, FAM161B, TP53INP1, CXCR4, DCPH1, ATG16L2, FLI1, COG8, CCL4L2, RNPC3, SLC25A37, PI4K2A, SULT1B1, CLEC11A, TGM2, CFAP20, E4F1, TNFAIP6, TESMIN, PPIL2, IPCEF1, ZNF83, MAP7, MINPP1, TEPSIN, CFD, ACP5, HES1, PLP2, TPST1, CRIP2, CWC25, FLYWCH1, MAP3K8, SCYL3, TNNI2, LAP3, H2BC5, SOCS1, SIDT1, ALDH1A1, MYLK4, SPINT1, NIBAN1, ZBTB26, PMAIP1, PRKAR2B, ZNF467, CLCF1, WDR91, NINJ1, TLR7, FANCF, FBXO44, TMEM106A, AFG2B, CXCL9, MT-ND4, RIC8B, TOGARAM2, DUSP16, CALHM6, CALCRL, FAM193B, RHOT2, RELB, HPS6, ANKZF1, ARAP3, SLC16A7, UBE2Q2, IL23A, PICK1, GNAI3, SLC46A1, CCNL2, CDCP1, RRP12, DLC1, CEP290, BTN3A2, SYAP1, BRD8, EGR3, IDI1, TUBA1C, DDIT4, ZMYND15, MROH6, CCL4, APOL4, IFFO1, NUDT7, PIM1, ZNF224, P2RY2, UAP1L1, ABCG1, PRDM8, RILPL2, ID3, CD180, CLK1, USP12, GMPR, ERAP1, LONRF1, SLC9A7, ADRB2, CCL3L1, GPR34, GARIN4, CYP4V2, NPIPB4, ANKRD35, ADGRE3, RELT, GFOD1, DTX3L, TSC22D2, RGL1, KRT23, JADE2, CAMK2D, FCGR1A, PRKAR1A, ERCC8, P2RX1, CYP4F3, SHLD3, ZC3H12A, RGCC, MST1, BBS4, CXXC5, TRPM4, FAM13A, GIMAP7, CPAMD8, ZNF304, AGAP6, EPRS1, RGL2, PGM5, TCHP, SLC16A6, FRAT1, PALS1, SNRNP70, TEX2, CCL3, LONRF3, PIK3IP1, N4BP2, GNLY, TSPAN2, IFITM10, GATD1, GK5, S100P, ATXN1L, ANKRD22, TMEM63C, MCL1, STOM, AFF2, RALGDS, NCR3LG1, STX1A, FOSL2, CSGALNACT2, TNFRSF21, TAFA2, IL27, ZBTB21, PRIM1, GBP2, CHKA, EEA1, ABCA1, GSTM2, EREG, SDC2, FZD1, PDE1B, ZNF256, TRIB3, ZNF441, NCF1, TIPARP, LOXHD1, ABCA7, PHACTR1, NRAS, GRAMD2B, ICOSLG, ZNF169, PDZD8, PLAC8, BCL6, PID1, H1-2, IL31RA, TEF, CARD9, PEX6, HMGB3, KNTC1, TMTC3, SMAD7, PPP1R15A, RAB20, DSE, KREMEN1, INSIG1, MSH2, ARRDC4, ZNF484, CCDC88B, ICAM4, BMAL1, GIN1, MINDY1, RPL9, CD79B, NOL4L, SELENOK, PPDPF, LYPD3, ZNF845, ZNF202, MT-ND2, SLC6A12, EOLA2, ZFP36, PRC1, STAT1, ORC5, PRDM1, DCLRE1A, IL3RA, TMEM119, SLK, WDR5B, RUFY4, NHSL2, MMP19, NXT1, TTLL3, HORMAD1, BATF2, TNFSF10, ZNF600, RSKR, BORA, TAP1, FCHO2, CPLANE1, ZNF879, ERRFI1, HSBP1L1, BRAT1, PPP1R14B, ZNF329, DNAAF1, MPV17L2, PSME2, EIF2AK3, ELF1, XYLT1, ZNF713, CD14, ARV1, THOC1, KMO, CDCA4, INCENP, CAMKK1, NLN, EDEM3, GM2A, RPL21, COXFA4L3, SAMD9, RPGR, NR3C2, EPHB2, PCDH12, ADHFE1, LMNB1, CD7, ACKR3, GBP5, ZBTB37, TMEM38A, REC8, PLEKHG3, SLC60A2, MT-ND4L, NID1, ZBTB6, LIPA, SPNS3, MSTO1, BIN1, CYSLTR1, EMP1, RABGEF1, CNTF, CYLD, PRDX2, ARRDC3, INTS5, SLC7A1, FMNL2, ITPR3, C12orf57, TTC7B, ANPEP, GPR132, IFITM1, CAPN5, AMY2B, APAF1, ANKRD9, RAB8B, BAZ2B, NFXL1, GPR18, FAM89A, TAF1C, FAM20A, FADS2, MS4A4A, TRIB2, MYOF, CXCL2, SPSB1, ZNF669, SRF, IRF4, STARD4, BCL3, GSAP, SAMD4A, FGL2, ADGRE1, RASGEF1A, ZNF345, GART, MT-CO2, PIM3, ING4, MT-CYB, NEDD4L, RPS15, TAGAP, APOL2, ZGRF1, NAPEPLD, EEF1AKMT3, MT-CO3, SLAMF8, LDHD, PTP4A3, NUP107, SHROOM1, AFF3, MARCKS, NAT1, IRF2BP1, TLE1, PGBD2, SLC1A4, CPD, CPTP, GPATCH11, SCOC, KANSL1L, ZFP3, PRICKLE3, GBP3, MYO7A, CSAD, FUT7, BRICD5, NFKBID, RASD1, CRIM1, ALDH16A1, VSTM1, ZDHHC20, NEIL1, PFKFB3, IRF2BPL, LGALS3BP, RBKS, GBP4, HIF1A, THTPA, NR4A3, SERTAD3, IFT38, KCNE1, PLXNA1, TSPOAP1, INF2, SRGAP1, S1PR3, NFKBIB, PADI4, SLC37A2, GPR35, CRY2, FPR2, PTRH2, PCED1A, SMAD1, MS4A14, SERTAD1, DPCD, CCDC59, INTS6L, MAN2C1, RNASEL, DAB2, MT-ATP8, EOLA1, ZNF844, DUSP10, NAV1, MAMDC4, P2RY1, FAM133B, ANAPC4, SCNN1D, LHFPL2, ZNF800, ICAM1, GPR162, TLR8, ADAMTS5, POC5, KCNH3, CUL7, SAMD9L, SDE2, MRPL54, CCDC163, C14orf119, CEBPB, CKAP4, BZW1, MARCKSL1, TNFRSF12A, CTSL, CLTCL1, APOL3, HGF, KHK, CDK6, RBM6, SLC30A1, ANKRD54, ZBTB5, CNTRL, TMEM52B, HAPLN3, SFT2D3, RHOBTB3, TRMT1, DDX21, ZNF703, HMGCR, CCDC121, HEG1, CLEC2D, METRNL, CAPS, MNDA, PLSCR1, EXO5, MED11, PIBF1, ITGA1, USP13, CXCL1, P2RX5, ITGA7, LGMN, AGPAT4, AFG2A, TTC9, MTSS1, ZNF354C, TMEM79, MRNIP, MT-ATP6, FIGNL1, ETS1, SPRED1, CMKLR1, MASTL, MCM2, CHKB, NT5DC2, LTBP3, GIMAP4, RGS3, CD302, AGFG1, ARHGEF17, CHLSN, ERLIN1, SDS, KAT2A, FXN, RUBCNL, KLHL11, PNP, CENPT, ZNF668, COG6, ZFP14, TBC1D16, SLC15A2, RNF11, SAPCD2, FOXRED2, FBXL6, FADS1, EBLN2, IFI16, ARSD, NR1D1, MT-ND5, SEMA6B, AVEN, CD300LB, TFDP2, WASHC2A, ERI2, ARMH1, SETBP1, NAPRT, ERV3-1, SEC31B, RBM44, MT-ND6, FMN1, PELI1, SOS1, SLC1A5, CYB5D1, DNAAF5, PAXX, NUP43, IARS1, PER3, MEX3C, FITM2, CDC50A, FKBP5, AIM2, TENT5C, CCNH, MYB, C3AR1, PTPRCAP, AMN1, SLC2A6, MTERF3, PRXL2C, GPCPD1, DHRS9, MMP25, ACTA2, CLDN15, DBT, GGTA1, TUBA1B, FBXO38, SERPINB10, KIFAP3, CIMAP1C, SIPA1L2, HNRNPU, SLC40A1, CCL2, SLC22A16, SLC47A1, UNKL, TLE3, ZNF514, MB21D2, DDIT3, CLMB, THAP9, PIM2, CD83, SLC2A1, APOL1, DNAJB5, NDUFV2, B4GALT1, E2F2, IRS2, DNTTIP2, GIMAP8, HSPA8, FOSL1, SERINC2, PAPLN, EIF2AK2, CYP27A1, MUC1, PLCG1, MRPL39, PSMD12, CMTM4, ZNF347, JRK, MMGT1, ENGASE, KLHL17, CROCC, GLB1L, GALM, TMEM9, NUAK2, CLK4, SQLE, NCOA7, SELL, TRAPPC12, CAPN15, RALGPS2, ERMN, FAM220A, TIPE2, MT-ND3, TYW5, ZNF460, PROSER2, RASSF1, ZNF595, TTC14, TTC39B, TRIM36, CCDC9, RASGEF1B, SLC25A20, FCGR3B, RASAL2, EFHC1, JAZF1, HSF2, AMT, ADAT2, CDK18, HDX, TCEAL3, FAM47E-STBD1, INKA2, NTNG2, ZNF146, ADRA2B, HFE, GLMP, KIAA0825, TDRD9, NIT2, ZNF700, PAQR6, IPMK, ATP1B1, ITGA4, SNX9, ANXA1, TRIM14, GADD45B, ARHGAP33, ISYNA1, METTL3, LPAR2, IL13RA1, ZBTB10, DALRD3, MRPL46, CRYZ, GHRL, TPM4, ASF1B, TXNDC11, ACAP3, CHRNE, ARL4A, NOC3L, DDX60L, PTPN7, AGA, ZNF133, UBE2L6, SOX4, KCNA3, TSPYL2, NME8
Column: izaa281_suppl_supplementary_data_8.xlsx-LF12_CD14_DL-genes
Caption: Click here for additional data file

Genes (853): RUBCNL, PICK1, DNAAF11, TSPOAP1, ABTB3, C1QC, AGRN, CPT1B, LILRB5, IRF7, MCTP2, MYO7A, CCDC59, FIGNL1, FLYWCH1, SPRY1, GSTM4, PRPF38B, RAB10, CAMK2D, CPM, CXCL3, KCNJ2, DDR1, PHC2, ZNF248, CD302, ABAT, TMEM119, IRF9, NLE1, OPRL1, CSRNP1, FAM161B, IL11RA, FANCL, SETBP1, GRB10, MIDN, CDC42EP2, CCDC121, IL1RN, SH3PXD2B, NFKB2, NAT1, VAMP1, CXCR4, FXN, ADGRE1, PTPRCAP, DYNLL1, TNNT1, SIDT1, SRD5A3, CCIN, STK38, PHF13, NPIPB11, SDC4, ALCAM, ARV1, TAP1, FAM47E-STBD1, HLA-DRB5, SLC40A1, JAZF1, TLE3, PTBP2, MROH6, ADGRD1, TAFA2, ADNP2, NR1D2, EPRS1, LPAR1, PURB, NBPF14, FZD1, CFAP97, JDP2, CD40, ADORA3, OSM, FOXRED2, EGR2, IER2, SIRAL1, CAMKK1, PRR5L, CAPN15, USP15, CMKLR1, KCNE1, RETN, ABCC3, CDC42EP1, ETS2, RAP2B, LEPR, PTGER4, NBPF1, STK17B, ZFAND2A, KLF6, HDAC5, FGD2, GBP2, ACP5, MNDA, GLB1L, UQCC6, GBP3, ACAD11, TICAM1, TTLL12, IFI35, TMEM144, ISG15, CPD, ADK, TMEM223, SLC26A6, HLA-DPA1, LRP3, TRAF3IP3, SPATA13, TRIM13, CD300LB, FGL2, TNFAIP2, GHRL, NRG1, IL23A, ATP1B1, RUNX3, SLC38A1, ZNF281, AEN, CCDC154, NLRP3, RIPOR2, NCR3LG1, STARD5, CYP27A1, WASHC2A, OASL, PRMT2IP, CCNT1, MUS81, TOMM40L, RASAL2, JUNB, TTC7B, SLC7A1, SLAMF7, PALLD, CC2D2A, RIGI, COG6, FOXO3, CYSLTR2, LMNB1, NFIA, IRF1, GPR35, MEX3C, SERPINF1, TYMP, TMT1A, ADAM19, CD101, AVPI1, LASP1NB, C1QA, THBD, RGS1, CD163L1, RNF122, TTC39B, NUAK2, SLC19A2, NAGK, ABCC2, IL1RAP, RNF144B, CSKMT, TAMALIN, TUBB6, TAGLN, CX3CR1, IFIT2, TMTC1, MON1A, GPRIN3, ZNF600, ODC1, GOLGA8A, FKBP5, LTB4R2, RNF19B, PKP2, BPI, PPIL4, ZP3, GLUL, FSCN1, KLF9, G0S2, NBEA, ZNF514, H2AC6, PRPF3, SLC16A7, NFXL1, RESF1, PRKAR2B, SERPING1, SGCB, CCDC71L, GAS2L3, CLEC12B, SAP30, ASPH, CSGALNACT1, TMEM63C, PAX8, ZBTB46, CPT1A, PPP1R3B, OAS2, CFAP20, TNFRSF10C, FRAT1, FMN1, SRF, SPATA6, SHMT1, IL1A, ZBP1, IL1R1, HLA-DPB1, DDO, CD163, OLIG1, SAMD9L, HHEX, CARD19, SLC22A5, PRNP, SWT1, PAPLN, DUSP5, LCOR, IRF2BPL, IRF2BP2, LGALS3BP, SLC16A13, FMNL2, SLA, RHOU, CASP5, ZNF329, KCNJ15, KCNE3, TGM2, MED20, STEAP4, CIMAP1B, GGTA1, LRRC25, PIK3CG, ITPKC, RASGEF1A, HIF1A, IGSF6, PAXX, ZNF354B, ALOX5AP, LAP3, CHURC1, LAMB2, SH3BP5, PLAC8, IL15RA, SLC25A28, CSGALNACT2, RALGPS2, SCO2, ARAP3, TMTC3, EPSTI1, PID1, GBP1, IRS1, PER3, S1PR3, GBP5, IL31RA, KLF2, B4GALT1, FCER2, SLFN5, PLA2G7, ZGRF1, NHSL3, CDCP1, E2F2, TLE1, RAP2A, IRAK2, NRP1, TMEM273, NAF1, ZNF668, CSF1, FCGR2C, NCF1, SGK1, RNASE1, NINJ1, CYP4F22, SCML1, MS4A7, CPAMD8, WARS1, FCGR1A, NFIL3, SRC, CHST7, APOL2, POLR1F, SLC22A16, NMNAT1, NT5DC2, TUBA1A, BCL3, HTRA1, RPRD1B, SYAP1, EHD1, ZNF165, MINPP1, MERTK, SMCO4, DHX58, SEL1L3, CES1, UNC5B, PROSER2, AGFG1, MYOF, MPV17L2, APOL3, EDEM3, ADISSP, ZNF26, IFI44L, GORAB, LGALS2, RAB11FIP4, ACAP3, HSPB1, CYLD, ETV7, CERCAM, TFCP2L1, GCH1, OAS3, CRISPLD2, CLEC4E, TNFSF14, SLC2A3, SLK, JADE2, SMC2, VNN1, DHRS9, PER1, TRAF1, NME8, RSAD2, NTNG2, MAT2A, SLC15A2, IFI6, ECHDC2, TNFAIP3, SEMA7A, TAF1C, SMIM14, MAN1A1, HDGFL3, TMEM70, APOL6, ITGA4, SLC1A3, SPRED1, FAM20C, TNFAIP6, MMP25, IL13RA1, CEBPD, NFKBIE, GPER1, DHCR24, USP30, CCL2, ARID4A, CHKA, SNED1, HECA, RHOBTB3, FAM43A, TTLL3, SESN1, JADE1, HOMEZ, ELL2, RAD52, HDAC10, CXCR2, CDCA7L, GIMAP5, NAPG, SLFN12, CNTRL, PSMB9, ID1, ZNF669, UBE2J1, MAP1LC3B, IDI1, IFI30, RRP12, MARVELD1, LITAF, LRRC75A, LDHD, TOGARAM2, RILPL2, GNA15, STEAP3, REC8, PLEK, POFUT3, GNE, C1QB, ULK4, CPLANE1, CCDC163, NTSR1, ALAS1, ZNF780A, GADD45G, IL3RA, FN1, SDE2, SOS1, AFG2B, AGPAT5, WDR27, AHCTF1, CAD, GART, SDC2, UACA, CASP8AP2, FAR2, PDE4B, ACSL1, ARL4A, APOBEC3D, PRC1, CCDC142, CDK5R1, TMEM176A, CD14, BBS4, AZU1, IFNGR1, THBS1, APOBEC3A, RBM39, TIPE2, RND1, TARBP1, RLIM, ASRGL1, NOTCH4, OTUD1, PI4K2A, SAMD9, IRS2, ERLIN1, ITGA1, TRIM36, CLEC12A, EREG, THRA, TCEAL3, MMP17, SPARC, IFIT1, DST, AGPAT4, SERTAD3, TXNIP, SHROOM1, PARP9, C10orf105, ARFIP1, CCNL1, JUP, TCHP, UTP3, SOCS3, FAM89A, ACO1, MSH2, WDR5B, FICD, TRAF3IP2, INF2, ZNF628, RBM25, SIPA1L2, CTTNBP2NL, SLC7A5, BCOR, IFITM1, BBC3, UBE2L6, MSTO1, ANKRD35, NADK, ZNF83, PTK2, SLF1, POGLUT3, RFLNB, SH3PXD2A, LACTB2, HIVEP3, MDM2, TP53, SGMS2, CD300E, IL21R, AHR, CCR5, SECTM1, FOSB, LPAR6, PGBD2, NR1D1, CD69, PER2, ICAM4, RAVER2, SULT1B1, GBP4, IL6, ALDH16A1, TLR7, TNFRSF21, AMY2B, ALOX15B, SIGLEC16, TEF, AFG2A, ELF3, MS4A4A, PRKCE, MNAT1, HS3ST3B1, LIN7A, ZNF487, SOWAHD, SAMHD1, ERAP2, ATF3, TAGAP, NOL4L, CBX6, ATP2B1, SPTBN1, MCM2, RELB, MFGE8, KCTD6, PARP12, CCDC17, ZNF331, TMEM9, TRIM69, MS4A14, F13A1, KREMEN1, RPGR, PLIN2, NEXN, SOCS1, LFNG, ST14, SULT1A1, RPL9, INKA2, MYB, RFX2, FAM117B, BCAT1, NFE2, SFI1, LIMK2, HDX, PARP2, HERC5, NAPEPLD, TTC9, MIS18BP1, NABP1, TOB2, JMJD1C, PUS7, TSPAN2, BAZ2B, CBY1, DLEU7, HFE, PRMT6, IL1R2, ASPHD2, TPPP3, PLEKHO2, SMIM5, CXCL10, AFF2, SMAD1, ACKR3, SLC37A2, HLA-DRB1, ZBTB6, NOC3L, FCGR3A, ZBTB16, TMEM250, ARHGAP29, ZNF708, CEP43, BTG2, CHMP1B, HEG1, CLN8, PDZD8, H3-5, CD180, CD38, VSIG4, B3GNT5, ARID5A, SLC25A37, GRAMD2B, SLC11A1, GFOD1, MX2, WDR6, PSME2, ORC5, XAF1, LYNX1, PLD4, GIMAP1, CCL20, PTRH2, CDK6, JUN, PIM3, NT5DC3, APCDD1, CISH, LY6E, C3AR1, FBXO44, AZIN1, SNAI3, HLA-DOA, MEGF9, FPR3, NUP43, SH3BP4, PEAK3, SPTBN5, GPNMB, LDLRAD3, FASN, PPP1R14B, TRIB2, CRYZ, MARCO, PAPSS2, METTL13, GMPR, ENPP2, NR3C2, ZNF789, ZNF703, TNFSF10, TPST1, FCHO2, LILRA6, MAP3K1, UPP1, RPH3A, RAB44, APOL1, TMEM140, TBC1D16, GPATCH11, LYZ, DDIT4, SPRY2, GPC4, OSR2, NUS1, HSH2D, CTPS1, HSBP1L1, VNN2, MEGF6, PTPRE, PIK3IP1, PARP14, DDIAS, ADGRE3, IFITM10, BATF2, LHFPL2, EME2, DPCD, SRGAP1, GASK1B, SLC25A20, LAMC1, ZNF613, DDX3X, P2RY1, F3, SPATA2L, TSPAN33, TRANK1, STAT2, PTGIR, RCVRN, MTSS1, CHST13, ZNF345, BCL2A1, SLC60A2, MOSPD2, PIK3R6, ANP32E, IL10, NIBAN1, PRKX, NFKBIB, IARS1, GPR183, SNAI1, TESMIN, TUBA1B, LILRA3, SAMSN1, SLC2A14, FLI1, SLC2A6, PIM1, SIGLEC14, LUC7L3, JAK3, ITGB7, SAPCD2, ETS1, ADAM8, PUS7L, PDE4D, ZDHHC20, MRPL39, PLSCR1, IL27, TMEM176B, C12orf57, CYSLTR1, SIGLEC1, ELF1, DNAJB5, LYPD3, EBLN2, GPR132, CALCRL, TGIF1, PELI1, NUP107, SAMD4A, CEACAM4, ATOH8, CCRL2, FLT3, KLHL11, ZBTB21, HIVEP2, PAG1, HIP1, MT2A, ICAM1, KCNMB4, RPGRIP1, DNTTIP2, C5AR1, MED31, APBB3, TBKBP1, MCL1, TEX2, DDX60, KLF4, MX1, MARCKS, SFT2D3, BHLHE40, TMCC3, ZFP69, PRSS21, CHST2, CCDC61, TSC22D3, FCAR, PMAIP1, TP53BP2, EIF2AK2, IFIT3, NPIPB4, SLC28A3, KLF12, ZNF595, STARD8, SLC16A6, RELT, PMP22, MARCKSL1, NUBP2, STAT1, MMP19, CITED4
Column: izaa281_suppl_supplementary_data_8.xlsx-LF11_CD14_DB-genes
Caption: Click here for additional data file

Genes (856): MTHFD2, RENBP, TGFBI, CD82, C1orf162, COL5A3, C21orf91, MGME1, TRMT61A, SQLE, SIRPB1, PTGDS, CHN1, SERTAD1, PHGDH, KATNAL1, TARBP1, DUS3L, MRM3, MCM2, ATF3, HSPA1A, RPL12, YPEL1, ABCA2, CACHD1, DST, RMND1, CARNMT1, PCNT, METTL22, EBF4, TUBA1A, KRT73, USP6NL, SLC2A3, CDCA7L, ICAM1, PREPL, SLC16A10, NCAPG2, SLC36A1, TXNIP, DUSP1, ZBTB37, GBP3, LPAR6, MCF2L2, CDC50B, CEP43, JUNB, BCORL1, TENT5C, FCGRT, FBXO4, ADAM10, NAA40, TLR2, NQO2, HSD17B7, XIAP, PTP4A1, KLHL15, FAM53C, ZNF544, IER3, ZNF253, RGCC, FHL3, MYB, FOXRED2, NFIL3, PIK3AP1, PIH1D1, GLUL, NAPRT, JMJD6, CDC42EP3, EEPD1, ADPRS, NHLRC3, HERC4, OSBPL5, SLC35A2, KYAT1, NOL9, CTH, TNFRSF1B, CRIP2, DERA, ACCS, UBN2, ALS2CL, ADD2, DCHS1, RRM2, HEMGN, JAKMIP1, HKDC1, JAML, DPY19L1, MASTL, RAB12, GPR65, RUNX2, TNFSF8, EID1, PRAM1, SRGN, SLC43A2, MSC, TTC38, ERO1B, B3GAT1, ARID5B, RPA2, PCGF5, OMA1, PAK1, ELP3, GLMN, CRELD1, PARVB, IKZF2, TMX3, LSR, MAFF, COMMD2, ZNF230, EME2, GRAP, VAV3, ANXA4, PKNOX1, EPHB4, ADPRM, GAL3ST4, ADAMTSL5, CYB561, JAZF1, ACE, MAML3, CD84, TBX19, GIMAP4, CR2, SIRAL2, CXCL16, PODXL2, DNAH6, JMY, CHMP1B, CCDC88B, SOCS6, THOC1, TET1, HNRNPU, TSPYL2, NME1, SLC25A29, C11orf21, ZNF528, NSMCE3, ZNF852, CFL2, NLRP6, KLF4, PLEKHG1, IRF8, TOB1, EVC2, NELL2, SESN1, SIPA1, GFOD1, BLK, F2R, CD93, THEMIS2, TMA16, RASGEF1B, HAVCR2, GPR137B, PTGER2, RPAP3, MED11, KPNA2, HSD17B4, GPCPD1, RAB34, CDK5R1, DENND6A, CENPK, NSG1, CCL4, WNT10B, VTA1, NT5E, WBP1, DDX21, IRF2BP2, TNFRSF4, NFKB2, MYC, BCL2L11, IL32, SLC40A1, ACAA2, HPGD, KANK1, FAU, FAM13A, NFKBIE, SOX4, ZBTB10, SLC26A6, HBB, IL18RAP, TYK2, ZNF692, NXT1, PRPF40B, RGS2, GZMB, MSS51, FBXO44, MATK, KCTD13, RAPGEFL1, ERAP2, DUSP6, ZNF559, MDK, SLC16A13, SLC14A1, KDM6B, KCNA6, C1orf21, PPM1F, TMPPE, GPRASP1, SAMD9L, GAR1, CDKN2C, PNMA3, CASP1, IFITM3, SIN3B, KLF16, ANKRD55, RAB30, ZBTB21, MTMR2, DYNLT1, ATAT1, RBMX2, NSF, EOLA1, IFIT3, ZNF793, KCNH2, TIGIT, TTC13, FGFBP2, DUSP8, ITM2A, CIPC, CCNH, RPP30, FAM219B, LUC7L3, LRP6, GPC2, MAN1A1, DKC1, NOP53, ACVR1, SOS1, CYBC1, METRNL, ETV3, SLC25A6, PAXX, FAM91A1, ZNF614, SPSB2, SRRM2, MOB4, TMEM200A, DSEL, SIPA1L2, SWAP70, COLQ, EEF2, BNIP1, JMJD7-PLA2G4B, NEK6, ABCG1, SSTR3, FBLN7, COL6A2, CHKA, PRDM1, FOS, MYADM, PLK2, UAP1L1, SLC7A5, CALHM2, ARID5A, IER5, CYCS, IFI44L, ZKSCAN8, PLCH2, JUN, SLAMF7, CDK5RAP3, CSTF2, ZNF43, FZD7, MMP28, PRF1, ACSM3, AEBP1, SOWAHC, METTL18, LIN7C, PRSS53, CROT, YIPF1, SPAST, C5orf63, ZNF671, CXCR4, HLA-DQB1, BCL3, CD151, CSTPP1, RBM5, NSMCE2, NPR2, IRF2BPL, ICA1, BCL2, DHCR24, RNF19B, SMAD7, ZNF234, AIF1, SLC25A20, CAMK1, ERMP1, EGR3, KBTBD11, ELL2, PDK1, PTPRM, AGAP1, ADCY3, SLC7A8, SUGP2, PLXND1, PNP, OSGIN2, RPL36AL, TRNT1, GZMH, DHRS3, UNC45A, GCNT1, C1orf50, ABCC4, MRPL54, RBX1, ADGRG5, MCOLN2, CKAP4, SPON2, SREBF1, TIGD2, SEMA5A, SLC1A4, RUNX3, SLC25A24, SEMA3G, CLU, WHAMM, PRMT2IP, CREBZF, CASD1, MTSS1, IL6ST, ARHGEF4, FHIT, LGALS4, CEBPB, PLXNA4, STOM, FSTL3, PTCD2, SOCS3, WDR6, EXOC1, MLF1, ARHGEF12, PER1, ZNF439, ARID2, GSTP1, MX1, MAL, ZNF365, CHTF18, ETFDH, SLC1A5, PIGL, NUDT17, MVK, FCRL6, ZNF577, FKBP5, MAD2L1, DDX20, LST1, BACH2, PCED1A, NUP85, FAM153A, HLA-DPA1, DYNLL1, F8, ATG16L2, MAF, KLF10, SLC38A2, MEPCE, BTG2, PTCH1, GBP4, DUSP16, SLAMF6, RPL8, CHDH, GPR183, CFAP70, NDUFB7, HIC2, LAIR1, CEP290, TMEM63A, STAT1, SH3BP2, NCEH1, SESN2, PPP1R14B, LRRC8B, THBS1, SOCS2, SASH1, NIBAN1, PRPF39, MYCBP, CPT1A, FAM53B, NLRP2, TMIGD2, DLG5, DUSP10, B4GALT4, DNAJA1, TMUB1, RNF8, ERVK3-1, AOAH, LY9, TMEM170B, PEX11B, SPATA20, TNNT3, MST1, PLEK, POP1, FHIP2A, H1-0, OGFRL1, POMT2, CFH, ZNF326, ABCB8, CXCR3, SESN3, PATL2, IRS2, FSCN1, DACT1, GAB2, LTBP4, RELB, INF2, RNF207, HOXB4, CAPN15, MTG1, LRRC56, CDK6, BHLHE40, HMGB3, SOCS1, TUBA1C, FLNA, CACNA1I, SNX18, SOD2, ANAPC10, EIF1AX, CFAP20, RCE1, PAAF1, CPSF1, RRP12, OGFOD3, PGBD1, ZFP36, ZNF462, WDR27, MIDN, ZBTB38, PIK3R1, ZNF397, TXNDC17, ZNF404, TMLHE, DUSP4, TBKBP1, DDIT4, CXCR5, ITGA4, ZNF154, WDR90, LMBRD2, CFP, DNAJB1, CCSAP, BLTP3A, ICOS, SYNE2, WDR74, CRIM1, HMGN3, AHCYL1, FADS1, TSC22D3, NOG, CDKN2D, KLF9, TSPO, DSC1, AGPAT4, PTK2, FASN, GBP1, TREML2, NOCT, NPDC1, OSBPL8, CCR5, ZNF483, MIGA2, SCO1, KLRG1, CD300A, PIK3IP1, PLEKHB1, NAMPT, MYO15B, USP46, CSNK2A3, PTPRS, MLLT3, GNG7, ZNF83, NEU1, SMDT1, CCDC146, PELO, BBIP1, EPHA4, ORC3, MYBL1, ERN1, FGR, MXRA7, DLG4, XAF1, LPCAT1, SPEG, REL, CCDC163, CCR7, CD83, ST8SIA1, S100A4, LCOR, ARL4A, SERPINB9, TBX21, NCF2, PIK3R2, IL1R1, PPIF, PLCL1, RILPL2, MAN2A2, PDCD1, PLEKHA7, ZNF551, NR4A3, TCF19, S1PR5, CTNNA1, TGFA, RGS16, ZNF683, ZNF680, CDKN1A, NINL, TNFAIP3, GRAMD2B, C12orf75, CENATAC, MUS81, ZMAT1, ZC3H12A, CSRNP1, LTBP3, PCSK5, GADD45G, ZNF14, IRAK2, NFE2L2, DCLRE1A, SLA, PGM2L1, AASS, IL2RB, NPAS2, RESF1, HLA-DPB1, RCL1, SLC17A5, MYBL2, EIF4A1, TCIRG1, DDIT3, SMAP2, JAM3, CADM1, ZBTB18, AGK, TNFRSF1A, YES1, HERPUD1, CCDC7, WASHC2A, RUNDC1, NR1D1, FTL, NEK7, KRTCAP3, ALDH5A1, GDI1, UGCG, E2F2, CD244, VIPR1, TRMT13, CES4A, TSPYL1, MRC2, APOBEC3C, EEA1, WWOX, ZNF558, ZNF2, FCGBP, ACTN4, RALGPS1, CACNA2D2, ZBTB16, GAS6, TTC16, ZDHHC16, EAPP, GPR171, RASGRP4, HIVEP1, TRIB1, POLR1E, FLT4, CERS6, PLCB2, C16orf54, SBNO2, JUND, IRF4, EFHD2, FOXM1, H3-3B, SCML1, SIK1, RASGRP2, HLA-DRB5, DBNDD1, ZNG1A, RGS3, CHD7, STAM, TSPAN32, FAM184A, CASS4, ZEB2, BTG1, DNAAF2, OBSCN, CCDC102A, ELOVL6, TAMALIN, EXD3, TRAF3IP3, RTKN2, GBP5, ERRFI1, VAMP1, TRIP11, ZFP36L2, B4GALT5, ADGRG1, EEF1AKMT2, CDK2AP2, ANKDD1A, CEMIP2, NTN4, FOSB, XRRA1, OGT, RPL3, FANCA, TSPAN31, RSAD2, PRR14L, OAS1, RBM43, CBX4, NUAK2, EMILIN2, P2RY10, KIFC2, HLA-DRA, HIF1A, GBA2, PLXNA3, CD101, MRPS25, INTS6L, HNRNPLL, CACNB1, ADCY7, NEXMIF, GOLGA8B, BCLAF3, PLOD1, S100A11, JRK, IDH1, IRF1, MMADHC, MARCKSL1, USP53, B3GNT2, TMED1, HLA-DMA, TOX, MKI67, PDE4B, CENPF, NKG7, TMEM38B, TMEM116, BANF1, CWF19L2, ID1, QTMAN, PIM3, SYTL2, SUSD1, COQ10B, D2HGDH, BCL6, MGST2, ENC1, NINJ1, NR4A2, TXK, CST7, ABHD17B, SCRIB, LATS2, PPP1R15A, GPR55, VANGL1, RAB10, HSPA2, IER2, KLHL3, PYROXD2, PDE4D, SPON1, DPH7, L3HYPDH, ST6GALNAC1, NDC80, PIDD1, IPCEF1, CX3CR1, PPP1R3F, TPX2, RUFY3, PFKFB4, MDGA1, AHI1, QTGAL, PLXDC1, PJA1, SGSM3, FRAT1, DUSP2, TRAF1, TRAF4, LRRN3, FBXW5, PDZD4, EVI2B, IL7R, LDLR, ZNF605, ERV3-1, CCL5, GPR132, ITGAM, SERPINB6, TOB2, MAMDC4, GIMAP7, JOSD1, SAP30
Column: izaa281_suppl_supplementary_data_8.xlsx-LF11_CD4_DB-genes
Caption: Click here for additional data file

Genes (762): PAN2, STMN3, CLIC4, HORMAD1, CSKMT, CYP4F3, HSD17B4, OAS2, MTHFD2L, CLEC12B, USP15, CAPS, SUGP2, TNNI2, BANK1, FADS2, NFKB2, NAGK, CPLANE1, TLR8, ERVK3-1, LYZ, NLN, IL6, TIGD1, SCML1, PARP2, ARHGAP33, CSGALNACT1, IL1B, ZNF292, BTG2, CSF1R, JMJD1C, CNTF, RGS2, CLSTN3, GPR132, JAZF1, DNTTIP2, COPB2, ANKRD28, EIF4A3, DUSP10, KNTC1, ZFAND2A, DNHD1, ZKSCAN8, HYPK, ZNF256, ERCC8, GBP4, PAQR8, FAM193B, GASK1B, FGL2, PAPSS2, BTN3A1, THOC1, ST6GAL1, STAB1, ZNF875, IFITM3, ZNF493, CCR2, GOLM1, COXFA4L3, ZNF839, TOMM40L, ASPHD2, FMO4, ERV3-1, ADAT2, SESN1, FAAH, GBP1, NUP107, F2RL1, MNDA, ZNF791, GOLGA8A, PRRG4, ZNF708, DCPH1, NCR3LG1, CXCL10, MERTK, CLIC2, SHMT1, NPHP3, ULK4, FADS1, BPNT1, RELT, TMEM229B, TMC4, ZNF439, TTC39B, DSC2, CPT1B, ZNF83, IFT38, MGLL, CX3CR1, ZFP3, ZNF331, NLRP1, GADD45G, FAM133B, WDR97, SORBS3, ACO1, UBE2S, SLC1A3, GOLGB1, SFI1, PILRB, NPIPB11, ANKZF1, CTU2, LRG1, MINPP1, SLC11A1, RBM25, MROH6, UGDH, MRNIP, AIFM3, WDR91, DDIT3, PDE4B, CLK1, RUFY4, ZNF185, FCGR2B, PRPF3, RELL1, VSIG10, PSMD12, DDX39B, WHRN, GID4, AP1G1, PHLDA1, KAT2A, AMY2B, SULT1B1, FAN1, ARHGEF17, RSKR, RGCC, BBS4, CIMAP1C, CLDN15, F3, ZNF514, LZTR1, ENOSF1, ATP2B1, IRGQ, GORAB, MBOAT1, GOLPH3L, PDE1B, CSRNP1, LDHD, HLA-DRB5, TSC22D2, REC8, NME8, ITIH4, DYNLL1, CCDC59, ZNF484, SAT1, UNKL, CDK5RAP3, ZGRF1, SPN, ITGB7, SYTL1, NAF1, ITGA4, CLK2, RPL22L1, TYW5, WASHC2A, MIER3, BAZ2B, USP49, TMED7, SPATA13, MLKL, NCDN, LAMB3, KDM3A, ID3, ZNF117, SCNN1D, NPIPB4, SLC15A2, TCP11L2, TMEM144, ANXA2R, SBDS, ZDHHC20, CFL2, POFUT3, ADHFE1, LY6G5B, SCO2, U2AF1, GIMAP6, DDR1, MST1, TMEM38A, PLEKHG2, JRK, E4F1, RBM39, ZNF212, BRICD5, KHDC4, TARBP1, SKIL, HLA-DPA1, TRAF4, CD300LB, MAPK8IP3, EXO5, TTLL3, ELMOD3, NUAK2, P2RY1, PCGF3, ALKBH6, RELCH, TMEM250, WDR19, CCNT2, MED20, TAF1C, L3HYPDH, C3AR1, NPEPL1, ZFC3H1, IL23A, MAN2C1, CENPC, ATG16L2, SLC26A6, KLHL11, NIT2, S1PR3, PTGER2, TNF, ABCC2, TPST1, VAMP1, CD7, PRPF38B, CASP8, GIMAP1, RGS1, YBEY, SDC3, ISYNA1, DHCR24, CREBZF, RAB44, TAGLN, BTBD19, NOXA1, LACTB2, MARCKS, PAQR6, ITGA7, IRF2, MIS18BP1, FUCA1, IFRD1, PDGFC, MXD3, SERPINB2, RCL1, CLDN7, SLC37A3, ANAPC4, ACCS, CCDC157, TMT1A, HVCN1, IRF9, NBR1, BBC3, JMJD7-PLA2G4B, TRIM56, PLD4, SUSD3, IDH1, ITM2C, LYPD3, RB1, DNASE1, OSR2, ZNF700, CDKN1A, LGALS3BP, MZF1, PTGS2, TMEM52B, SPTBN5, ID2, BHLHE40, ELF3, UBE2Q2, ZNF354B, SRA1, FLI1, ZNF169, CYB5D1, SERTAD3, EIF4A1, THUMPD2, AGPAT4, PPIL4, DDX17, UAP1L1, TNFRSF12A, SMIM14, MED31, PTPRCAP, SLC1A5, ARPC5L, FSTL3, LASP1NB, CHKA, MARVELD1, JAG1, MEGF6, AFG2B, DNAJB5, PAXX, ZNF281, EFEMP2, KIFC2, CCDC88B, ZNF394, CMKLR1, EPM2AIP1, ZNF26, CIROZ, CACNB4, SLC25A28, HSF2, MT-ATP8, ATN1, SLC7A1, EFHC1, ZNF266, SPINT1, CDC50A, HSF4, UPP1, POLI, RBM5, TENT5A, ZNF224, DUSP2, CSAD, ZBTB43, ZNF146, PADI2, TMEM259, FCGR2C, CYP1B1, MT-ND6, HAL, PLA2G7, SDC4, CEP43, CCNL2, MOB4, HSPBAP1, SMCO4, MOAP1, TMEM119, CCNT1, EHD4, SDHAF1, ZMYM2, TRMT1, SMURF1, ZNF600, POLG2, SLAMF7, DMTF1, RCN3, MATCAP1, FOSL1, SLC25A37, LPAR6, ZNF638, PDIK1L, FCGR3A, SMAD7, ZMYM6, SHLD3, ZNF671, RPGR, RFX2, SEC31B, CLN8, BTAF1, SERTAD1, OLR1, BRD8, SASH1, MAFB, SRGAP1, CCDC191, CD163L1, DBF4, ANP32E, PARP14, ZNF304, CENATAC, GSDMB, CD101, LIPA, KLHL17, IL11RA, SHTN1, RAD52, TRIM13, LUC7L3, CHD1, TEDC1, NXF1, SMOX, PPIL2, ECHDC1, CHKB, TAFA2, AGER, D2HGDH, CCDC154, ZNF460, WDR27, TEPSIN, HOMER2, APBB3, TAMALIN, INTS6L, IL31RA, TYW1B, PREPL, CPNE8, TNFAIP2, MYLK4, SOCS3, IFFO1, CDC42EP1, HNRNPU, RPL21, CLK4, ACAP3, CMTM4, NTNG2, PAXBP1, DCAF7, ADGRE1, ZBP1, RBM6, ATXN1L, PTCD3, MCTP2, ZNF490, IFI44, DNAAF11, PTS, CROCC, AARS1, MAMDC4, FBXL6, ZFP36L2, SGSM2, RSRC2, C2, RHOT2, ACVRL1, NID1, CD14, MYO15B, ZFP14, SLC25A34, CYSLTR1, EBLN2, ALCAM, TTLL12, CD180, IVNS1ABP, SPSB3, AMIGO2, SH3BP4, EPB41L3, SGPP1, CLEC2D, FKBP9, NDUFV2, SIRAL2, OGFOD1, FLYWCH1, PABPC1L, AMT, TSPYL2, ARHGAP5, ENGASE, KANSL1L, CD302, WARS1, PRP4K, CDKN2D, TRAF3IP2, ABI3, MED11, HDAC10, LPAR2, ACAD11, OAS1, ARMH1, GARIN4, HSH2D, SIGLEC14, HEATR3, CLP1, EOLA2, ZNF165, NOMO3, PTBP2, TSPOAP1, ZNF669, MRPL39, AHCTF1, NABP1, GFOD1, EIF2AK3, COL7A1, IDUA, PTPRM, JAK3, MAP3K7CL, CFAP45, SNRNP70, TTC21A, CIMAP1B, ADAM8, KCNE1, CYBRD1, P2RX1, TRIM66, SECTM1, CITED2, MDM4, SLC26A8, EGR1, CENPU, FAM156A, PGGHG, PRC1, NKTR, RSRP1, AGPAT5, NIBAN1, CCDC30, HSPA13, CLEC10A, ZBTB26, RBM44, UHRF2, NEIL1, NFKBIZ, POGLUT3, C11orf21, CEP290, CCNH, JUP, DLEU7, F13A1, PNRC1, ZRANB2, BCAT1, ZNF337, RASGEF1A, PARP12, LSMEM1, ATL2, ZNF692, PRKAR1A, ADCY3, LENG8, SWT1, PPCDC, RLF, GPCPD1, AFG2A, SPAG5, MUS81, UBXN11, TP53BP2, UBE2L6, SRSF11, DDO, TOGARAM2, LONRF3, CXCL3, TP53, INKA2, ZNF558, ZBTB37, B4GALT5, DENND4A, CWC25, MMGT1, ARSD, NUBP2, PPFIA4, ANKDD1A, RGL2, RNPC3, SPPL2B, BMAL1, GCC2, ANKRD54, YOD1, USP16, ALDH1B1, OGA, TDRD9, GABARAPL1, CCR1, ZNF205, STIMATE-MUSTN1, OAS3, THTPA, IL13RA1, IFI30, CFAP20, RHOC, SLF1, FBXO44, FPR1, ADCY4, GIMAP8, CNTRL, NCF1, SLC17A9, FARSA, ARC, EIF5, RALGDS, GABBR1, CCDC66, EGR3, GSTM4, MANEA, TPM2, H2BC5, PHKG1, ETV3, CFAP97, PIGA, FPR2, PTP4A3, POU2F1, SAMHD1, SPACA6, TLR7, SERPING1, SDE2, MYBPC3, POLD4, LAMC1, EPHB2, SNAI3, LDLR, GPBAR1, MTERF3, ZNF589, KCNAB3, CCNL1, GK5, OGT, NAPEPLD, CLEC7A, SLC16A7, SREK1, CHTF18, TMEM123, SEMA4B, TOB2, TRAF1, CENPT, FBXO38, DUSP5, NDST2, GIMAP4, CDK10, EOLA1, AGAP6, RAB10, FCGR1A, TNFSF14, GLMP, CCIN, SMIM5, FAM43A, CD79B, EPRS1, EME2, LIF, JMJD6, POC5, MAT2A, GFRA2, HLA-DQA1, H2AC18, S100P, SLC1A4, HFE, ZNF789, GDPD3, RTN1, PCED1A, HES1, LTB4R2, S100PBP, ARID4A, RPL41, ERMN, ZMYND15, GAPT, KCTD6, WDR6, MCM2, MS4A14, PIBF1, PID1, ALS2CL, FZD1, MEGF9, TTC14, HEG1, RPGRIP1, TSPAN32, RAB24, LUC7L, METTL3, CCDC9, RAP2A, ZNF202, GSAP
Column: izaa281_suppl_supplementary_data_8.xlsx-LF5_CD14_VDZ-genes; izaa281_suppl_supplementary_data_8.xlsx-LF5_CD14_TNF-genes
Caption: Click here for additional data file

Genes (153): ANKZF1, NFATC2, ZNF641, STAT1, ERG, ZNF577, MZF1, JDP2, ZNF841, RUNX2, CEBPE, RELB, ZNF692, FOS, ZBED6, ZBTB11, ZNF33A, POU5F1B, MXD1, ZBED3, ZNF780B, HMGA1, TBX21, PLSCR1, IRF7, ZNF141, HLX, SNAI3, ZNF76, ZNF469, BACH1, KLF9, CEBPB, ZNF12, ATF3, ARID5A, PRMT3, BATF, BATF3, NR1D2, ZNF879, NFIL3, MTF1, SCX, FOXD1, HLF, GTF3A, SCML4, E2F7, ARHGAP35, ZNF80, BATF2, E2F1, ZNF525, ATOH8, CENPA, LTF, ZNF782, ZZZ3, TRAFD1, CENPB, TFDP1, SLC2A4RG, TP53, IRF8, ZNF783, IRF1, RBCK1, CSRNP1, MEIS1, ZNF251, TET2, ETS2, RARA, NACC2, ZNF316, ZNF746, CXXC1, BHLHE40, SNAI1, HIF1A, SP140L, L3MBTL3, EEA1, ZNF417, CREB5, MYRF, ZMAT1, ZNF888, PCGF2, ZNF514, ZBTB1, SP110, DDIT3, PBX3, FOSL2, SAFB2, GZF1, FOXM1, HIVEP1, TSHZ3, FLYWCH1, NFKB2, HSF4, RLF, MBD6, ZNF182, FOXO1, PA2G4, E4F1, ZNF792, JUN, ETV3L, FOSB, ZNF211, ZNF467, ZNF292, ZNF518A, ZNF219, NR4A3, ZBED5, ZNF331, RUNX3, IRF9, FEV, NFATC4, TFEC, NR4A1, STAT4, CC2D1A, JUND, SP140, ZNF276, ZNF439, AKAP8L, CEBPD, ZNF266, BPTF, SPI1, JUNB, ZNF267, EGR2, CREBZF, ZNF736, DMTF1, IRF5, LIN54, ZNF366, SP100, EGR1, CREBL2, STAT2, ZBTB21
Column: izaa281_suppl_supplementary_data_13.xlsx-Supplementary_data_13-Unnamed_5
Caption: Click here for additional data file

Paper: PMC8128416
